Paper: PMC11576243
Gene lists read by software from the paper's tables and supplementary files (Rummagene). Names were converted to human gene symbols, whatever the organism studied; row order is not kept.

Column: v1.xml-Table_2-Gene_Symbol
Genes (14): ANGPTL4 BMP6 CLSTN2 CTSB EFEMP1 EPO IGFBP2 IL33R LEP NPPB NTF3 REG3A TFF2 TIMP1

Column: v1.xml-Table_3-Gene_Symbol
Genes (35): ANGPT2 ANGPTL4 BAMBI BMP4 BMP5 BMP6 C1QL1 C1orf162 CHST15 CLSTN2 COL6A1 CTSB EFEMP1 FBLN5 GAS1 HS6ST2 IGFBP2 IL33R LEP MAN1C1 NPPA NPPB NTF3 QSOX1 RBP1 RNASE4 RNASE6 ROR2 SERPINA1 ST6GAL2 TAGLN THBS2 TIMP1 TNFRSF19 WFDC1
